Paper: PMC12903871
Source: Rummagene, which extracts columns of genes from supplementary tables. Genes are given as human symbols even where the study used another organism, and not in the table's order.

Column: ja5c22490_si_001.pdf-48-Atom_1; ja5c22490_si_001.pdf-90-Atom_1
Genes (9): C12orf57, C2, C3, C4A, C5, C6, C7, C9, SUPT20H

Column: ja5c22490_si_001.pdf-49-Atom_1
Genes (7): C2, C3, C4A, C5, C6, C7, C9

Column: ja5c22490_si_001.pdf-50-Atom_4
Genes (8): BBS9, C2, C3, C4A, C5, C6, C7, PLAC8

Column: ja5c22490_si_001.pdf-111-Atom
Genes (10): C2, C3, C4A, C5, C6, CD82, CKLF, F2, PLEKHM1, POLR3G

Column: ja5c22490_si_001.pdf-111-Atom_2
Genes (8): C2, C3, C4A, C5, C6, CD82, F2, POLR3G

Column: ja5c22490_si_001.pdf-117-Atom_1
Genes (6): C2, C3, C5, CD82, PLEKHM1, POLR3G

Column: ja5c22490_si_001.pdf-118-Atom_3
Genes (15): BBS9, C3, C4A, C5, C6, C8A, C8B, CD82, NUCLEOLIN, PLAC8, PLEKHM1, POLR3G, POLR3H, SUPT20H, TBL1XR1
